Paper: PMC10019344
Gene lists read by software from the paper's tables and supplementary files (Rummagene). Names were converted to human gene symbols, whatever the organism studied; row order is not kept.

Column: main.nxml--Gene
Caption: level. The primer sequences used (Sangon Biotech Co., Ltd., Shanghai, China) were presented in **Table 1**  Primer sequences for RT-PCRGAPDHCXCL2CXCR2CXCR1CSF2CXCL3P-selectionPSGL-1PAD4
Genes (8): CXCL2, CSF2, CXCR2, SELPLG, CXCL3, GAPDH, CXCR1, PADI4
